Paper: PMC7905083
Source: Rummagene, which extracts columns of genes from supplementary tables. Genes are given as human symbols even where the study used another organism, and not in the table's order.

Column: DataSheet_1.docx-0-Supplementary_Table_1_List_of_primers_used_to_amplify_specific_bovine_transcripts_9
Caption: PCR Master Mix (QIAGEN, Hilden, Germany), 0.2 µl of the targeted primer pairs ( **Supplementary Table 1**)  Click here for additional data file
Genes (9): ACTB, C3, CXCL8, IL10, IL1B, TGFB1, TLR2, TLR4, TNF
